Source: Rummagene, which extracts columns of genes from supplementary tables. Genes are given as human symbols even where the study used another organism, and not in the table's order.

Genes (16): PACRGL ATP8A1 LGI2 CCDC149 RGS9 GNA13 FGF10 ARSG LDB2 AMZ2 GBA3 TAFA1 SHISA3 PPARGC1A KCNIP4 SLC16A6
Column: DataSheet1.docx-1-Candidate_genes
Caption: Click here for additional data file

Paper: PMC8531506
